Gene lists read by software from the paper's tables and supplementary files (Rummagene). Names were converted to human gene symbols, whatever the organism studied; row order is not kept.

Genes (27): RRM2, NIT2, NUP155, ACLY, WDR77, DARS2, SMS, CDK4, MCM7, CDC25B, SUPT16H, HSP90AB1, PTDSS1, PRC1, NONO, SNRPB, CCT7, LAPTM4B, PSMA1, HMGB3, AATF, CCT5, NIPSNAP1, ATIC, RFC4, PDIA6, ENC1
Column: 12920_2021_1010_MOESM7_ESM.xlsx-node-name; 12920_2021_1010_MOESM7_ESM.xlsx-node-shared_name
Caption: the proteins that were not connected to the network, the final PPI network contained 2**7**  Additional file 7: Table S2. The detailed information about the PPI analysis of 29 DE-MaRGs

Genes (29): HSP90AB1, ENC1, CCT7, CCT5, CDK4, WDR77, CDC25B, DARS2, MCM7, NUP155, SUPT16H, SMS, LAPTM4B, RRM2, PDIA6, PRC1, NIT2, AATF, PSMA1, RFC4, SNRPB, ATIC, GGT6, PTDSS1, NIPSNAP1, HMGB3, SLC5A6, NONO, ACLY
Column: 12920_2021_1010_MOESM8_ESM.xlsx-DE-MaRGs-Gene_Symbol
Caption: 1000-times resampling and training set: testing set ratio of 3:1, the LASSO validation selected **8**  Additional file 8: Table S3. The detailed information of the LASSO analysis for identification of key DE-MaRGs

Genes (11): NUP155, SUPT16H, PRC1, ENC1, NIT2, ATIC, WDR77, HSP90AB1, AATF, PSMA1, CCT7
Column: 12920_2021_1010_MOESM8_ESM.xlsx-OverlapGene-Gene_Symbol; 12920_2021_1010_MOESM8_ESM.xlsx-gene_list_COAD-genes; 12920_2021_1010_MOESM8_ESM.xlsx-gene_list_READ-genes; 12920_2021_1010_MOESM8_ESM.xlsx-gene_list_READ-genes_1

Paper: PMC8201885
